Source: Rummagene, which extracts columns of genes from supplementary tables. Genes are given as human symbols even where the study used another organism, and not in the table's order.

Genes (48): AARS1, ABHD5, ACAD9, ACADL, ACADM, ACADS, ACADVL, ACTB, ACVR1, ACY1, ADAR, ADCY5, AGL, AIFM1, AKT3, ALDH18A1, ALS2, AMPD1, AMPD2, ANO3, ANO5, AP4B1, AP4E1, AP4M1, AP5Z1, ARHGEF10, ARSA, ATL1, ATM, ATP1A3, ATP2A1, ATP2B4, ATP7A, ATP7B, AUH, B3GALNT2, B4GALNT1, B4GAT1, BAG3, BCAP31, BRAF, BSCL2, C19orf12, CACNA1S, CAPN3, CAV3, CBL, MTRFR
Column: 12891_2021_4920_MOESM2_ESM.docx-0-A2ML1
Caption: software (Thermo Fisher Scientific, USA). This custom gene panel consisted of 297 genes (Table **S2**)  Additional file 2: Supplementary Table 2. The list of genes that are included in the Ion AmpliSeq™ On-Demand panel for targeted sequencing

Genes (49): CIZ1, CLCN1, CLN3, CNTN1, COL12A1, COL4A1, COL6A3, CPT1C, CPT2, CRYAB, CSF1R, CYP27A1, CYP2U1, CYP7B1, DAG1, DCAF8, DCTN1, DDHD1, DDHD2, DES, DHTKD1, DMD, DNA2, DNAJB6, DNM2, DNMT1, DPM1, DPM2, DPM3, DRP2, DST, DYNC1H1, DYSF, EGR2, EMD, ENTPD1, ERLIN2, ETFA, ETFB, ETFDH, FA2H, FBLN5, FHL1, FHL2, FIG4, FKBP14, FKRP, FKTN, FLNC
Column: 12891_2021_4920_MOESM2_ESM.docx-0-CHKB

Genes (48): ELP1, G6PC1, GAA, GAD1, GAN, GBA2, GBE1, GCDH, GCH1, GDAP1, GJB1, GJB3, GNB4, GNE, GYG1, GYS1, HACE1, HADH, HADHA, HADHB, HARS1, HEXA, HINT1, HK1, HOXD10, HPCA, HRAS, HSPB1, HSPB8, HSPD1, IGHMBP2, INF2, ISCU, ITGA7, KANK1, KBTBD13, KCNE3, KCNJ2, KCNJ5, KCNMA1, KIF1B, KLHL9, KRAS, L1CAM, LAMA2, WASHC5, YARS1, YARS2
Column: 12891_2021_4920_MOESM2_ESM.docx-0-FTL

Genes (48): LARGE1, LDB3, LDHA, LITAF, LMNA, LPIN1, LRSAM1, MAP2K1, MAP2K2, MATR3, MEGF10, MFN2, MLC1, MME, MPV17, MPZ, MSTN, MTM1, MTMR14, MTMR2, MYF6, MYH2, MYH7, MYOT, NAGLU, NEFL, NF1, NGF, NIPA1, NPC1, NPC2, NRAS, NTRK1, OPA1, PABPN1, PANK2, PDHA1, PDK3, PFKM, PGAM2, PGK1, PGM1, PHKA1, PHKG2, PIK3CA, PIK3R2, PRKN, PYGM
Column: 12891_2021_4920_MOESM2_ESM.docx-0-LAMP2

Genes (49): PLP1, PMP22, PNKD, PNPLA2, POLG, POLG2, POMGNT1, POMGNT2, POMT1, PRKAG2, PRKRA, PRPS1, PRRT2, PRX, PTPN11, PUS1, RAB7A, RAF1, RASA1, RASA2, RBCK1, REEP1, RIT1, RRM2B, RTN2, RYR1, SBF1, SBF2, SCN10A, SCN11A, SCN4A, SCN9A, SELENON, SEPTIN9, SGCA, SGCB, SGCD, SGCE, SGCG, SH3TC2, SHOC2, SIL1, SLC12A6, SLC16A1, SLC19A3, SLC22A5, SLC25A15, SYNE1, SYNE2
Column: 12891_2021_4920_MOESM2_ESM.docx-0-PLA2G6

Genes (45): RXYLT1, SLC2A1, SLC33A1, SMCHD1, SOS1, SOX10, SPART, SPAST, SPG11, SPG21, SPG7, SPR, SPRED1, SPTLC1, SPTLC2, STAMBP, STIM1, SUCLA2, SUN2, TAF1, TCAP, TECPR2, TFG, TH, THAP1, TIA1, TIMM8A, TK2, TMEM43, TNPO3, TOR1A, TPM2, TPM3, TRAPPC11, TRIM2, TRIM32, TRPV4, TTR, VCP, VMA21, VPS13A, VPS37A, WNK1, ZFYVE26, ZFYVE27
Column: 12891_2021_4920_MOESM2_ESM.docx-0-SLC25A20

Paper: PMC8645139
